Paper: PMC8500130
Source: Rummagene, which extracts columns of genes from supplementary tables. Genes are given as human symbols even where the study used another organism, and not in the table's order.

Column: gkab877.nxml--Gene
Caption: following five datasets (accessible on the SBSA website): (i) somatic mutation data from 10 18**2**  Example output from SBSA annotation results of altered RBP binding sequence resulting from RNA editingZFP36SNRPAELAVL2SFRS1HNRNPA1SFPQ
Genes (7): RND2, IKBKB, POLH, HNRNPA1L2, MRPS22, RBM3, PABPN1

Column: gkab877.nxml--RBP
Genes (6): ZFP36, HNRNPA1, SFPQ, SRSF1, ELAVL2, SNRPA
